Paper: PMC10293080
Source: Rummagene, which extracts columns of genes from supplementary tables. Genes are given as human symbols even where the study used another organism, and not in the table's order.

Column: v319.xml-Table_1-Tear_molecule_1
Genes (12): EGFR, CXCR3, IL7, MMP9, ICAM1, EGF, CCL24, VEGFA, CXCL10, MMP8, TNFSF14, CXCL9
